Paper: PMC11637745
Source: Rummagene, which extracts columns of genes from supplementary tables. Genes are given as human symbols even where the study used another organism, and not in the table's order.

Column: hc9-9-e0597-s001.pdf-1-MUC5AC
Genes (29): AGR2 ANXA10 CA2 CHIT1 CLDN18 ERN2 GABRP GCNT3 GPX2 HMGCS2 LEFTY1 LGALS4 MIA MSLN MUC3A MUC5B MUC6 MUCL3 PGC PHGR1 PLAC8 PSCA REG4 S100P SPINK1 TFF1 TFF2 TFF3 TSPAN8

Column: hc9-9-e0597-s001.pdf-1-VILL
Genes (28): ADH1C ALDOB ATP2A3 B3GALT5 CAMK2N1 CAPN9 CXCL5 CYSTM1 EPS8L3 FXYD3 GMDS KRT17 LCN2 LYZ MT-ND3 NPDC1 PKDCC PROM2 SDCBP2 SLC44A4 SMIM24 SOD3 SULT1E1 TOB1 TRNP1 TSPAN1 VSIG2 ZFP36L2

Column: hc9-9-e0597-s001.pdf-1-FAM3D
Genes (27): ADIRF ARL14 B3GNT3 BAIAP2L2 CLU CST3 CYP3A5 DUOX2 FER1L6 FMOD GALNT12 GALNT5 GOLM1 GPR35 H2AC6 HPGD ITM2C LTBP2 PLA2G10 RETREG1 SH3BGRL2 SHROOM3 SOX9 TINAGL1 TRAK1 USH1C VWF

Column: hc9-9-e0597-s001.pdf-1-NQO1
Genes (29): A2M ALDH1A1 COL27A1 CTSE EYA2 FOXQ1 GATA6 GATM GLUL GPT JUNB KCNE3 LBH LMO4 METRN MMP1 MUC13 MYOM1 PIK3C2G PTGDS SFTPC SLC12A2 SPINK13 TMBIM1 TMT1A TRIM29 TRIM7 TSPAN3 ZG16B

Column: hc9-9-e0597-s001.pdf-1-CDC42EP5
Genes (18): ABHD2 ANXA13 ASAP2 CLDN23 CREB3L1 GDF15 H2BC21 HNF4A IGFBP7 KIF12 KLF5 MS4A8 NDNF POF1B PRSS8 SLC4A4 STARD10 TMC5
